Paper: PMC4299376
Gene lists read by software from the paper's tables and supplementary files (Rummagene). Names were converted to human gene symbols, whatever the organism studied; row order is not kept.

Column: msb0010-0754-sd14.xlsx-All_Cell_spec_Shared_GWAS_all_s-gene
Caption: Supplementary Table S5
Genes (469): ABCA12 ABCF1 ABHD15 ABHD16A ABHD8 ABI2 ABRAXAS1 ACADS ACAT1 ACBD4 ACE ACOX2 ACP2 ACYP2 ADAM19 ADCY3 ADGRG6 AGAP2 AGER AGPAT1 AGRP AHI1 AKAP13 ALDH5A1 ALDH7A1 AMT ANKRD52 AP2B1 AP3D1 AP3S2 AP5B1 ARFRP1 ARPIN-AP3S2 ASRGL1 ATF6B ATF7IP ATG16L1 ATG4C ATM ATP1B2 ATRAID ATXN2 AUH AVIL BACH2 BAG3 BAG4 BARD1 BAZ1B BAZ2A BCAP29 BCL7B BIN1 BLK BRD2 BROX BTNL2 BYSL C1D C2 C3orf62 C4BPA CAMTA2 CASP8 CBS CCDC117 CCDC88B CCDC92 CCHCR1 CCNE1 CCR6 CD33 CD40 CD80 CDCA7L CDH1 CDK2 CDK5RAP3 CDK6 CDKN1A CENPO CEP250 CERS2 CERS4 CFB CFH CFL1 CHI3L1 CHRNA3 CIAO3 CISD1 CLCN6 CLEC16A CLIC4 CLN3 CLPTM1L CNRIP1 COL11A2 CR1 CREM CRLF3 CRY2 CS CSK CST3 CTPS1 CTSH CXCR2 CYP24A1 DAGLA DCBLD1 DDR1 DDX39B DENND1B DENND4A DHCR7 DHX30 DISC1 DLD DLG5 DNAAF10 DNAH1 DNAJC27 DNLZ DNM3 DOCK7 EDEM2 EEFSEC EGFL8 EGLN2 EIF3E EIF4A2 EIF6 ELF3 ELL2 ELOVL2 ENTR1 ERAP1 ERBB3 ERCC4 ERGIC3 ESCO1 ETFDH F13A1 FADS1 FADS2 FAM167A FAM3C FAM53A FBXL19 FBXO7 FBXW8 FCAR FCER1A FCRL3 FEN1 FES FGFRL1 FKBPL FLACC1 FNIP2 FUT2 FXR2 GAB2 GAS7 GCDH GGT1 GINS1 GIT1 GLT8D1 GMIP GNA12 GNL1 GNL3 GNPDA1 GP1BA GPAM GPANK1 GPATCH1 GPLD1 GPR183 GPR35 GRTP1 GSDMB GTF2B GTF2H1 GTF2H4 HBS1L HEATR5B HECTD4 HELQ HIC2 HLA-DMB HLA-DPA1 HLA-DQA2 HLA-DRA HMGCR HPS5 HROB HSD17B13 HSD3B7 HSPD1 HYAL4 ICOSLG IFI30 IKZF3 IKZF4 IL10 IL12A IL18R1 IL18RAP IL19 IL2RA IL4 IL6R ILRUN INTS11 INTS8 IPMK IQCH IRF4 IRF6 ITGA4 ITPA KANSL1 KASH5 KCTD10 KEAP1 KHDC4 KIAA2013 KIF1C KITLG KLHL8 KRT222 KSR1 LACC1 LACTB LBH LCAT LGALS3 LIPA LNPEP LPL LTA LY6G5C MACROD1 MAML2 MANBA MAP4K2 MAP4K4 MAPDA MARK3 MCCC1 MCM8 MED24 MERTK METTL1 MICB MIX23 MLEC MLLT10 MLXIPL MOB3B MOSPD3 MOV10 MPC2 MRPL23 MS4A4A MS4A4E MS4A6A MSRB3 MTCH2 MTMR11 MTMR3 MUC1 NACA NADSYN1 NBPF3 NCR3LG1 NDFIP1 NEDD4 NEGR1 NEK10 NEK4 NELFCD NFKB1 NLRC5 NOC3L NOD2 NOS1AP NOTCH4 NPAT NR1H3 NRBP1 NRG1 NT5C2 NUDT19 NUP160 NUP205 ORMDL3 PAN2 PARK7 PAX8 PBRM1 PBX2 PBX4 PDE2A PDGFC PDLIM5 PGAP3 PGM1 PHF5A PKN2 PLA2G6 PLA2R1 PLCD3 PLCL1 PLEKHH1 PLPP3 PLRG1 PLTP POLD3 POLK POLR3H PPID PPIF PPM1K PPP1R10 PPP5C PPT2 PRC1 PRDX5 PRIM1 PRKCB PRKD2 PRNP PRR3 PSMA4 PSMB3 PSMD3 PSTPIP1 PTCH1 PTPN11 PTPN2 RAB29 RAB3A RAB5B RAD23A RAD51D RASGRP1 RCC2 REEP3 RET REV3L RGS1 RGS14 RHOC RIC8A RILPL2 RIT1 RNF114 RNF145 RNF39 RNF7 RNPEP RPN1 RPP14 RPS11 RPS6KA4 RSL1D1 SAP30L SATB1 SBF2 SELP SERPINE1 SETD1A SGF29 SH2B3 SIGLEC15 SKIC2 SLC12A9 SLC22A4 SLC2A4RG SLC44A4 SLC45A3 SLC60A2 SMAD3 SMARCC1 SNAPC4 SNU13 SNX20 SNX32 SP140 SPATC1 SRPRB SRR SRRT ST3GAL4 STAB1 STAT2 STAT3 STAT4 STAT6 STK25 STK33 SUPT7L TAF11 TCF19 TEF TET2 TFDP2 TFRC THBS3 TIMM17A TIMM23B TIMMDC1 TMBIM1 TMCC2 TMCO1 TMEM229B TMEM50A TMEM87B TNF TNFRSF14 TNFRSF1A TNFSF12 TNFSF14 TNFSF15 TNIP1 TOMM40 TP53INP1 TPCN2 TRAF1 TRAF3IP2 TRIM65 TRPS1 TSLIG3B TSR1 TTC28 TTC39B TUFM TYK2 UBAC2 ULK3 ULK4 UQCC1 USF3 VAMP5 VAV3 VKORC1 VMP1 WDR24 WDR82 WDR97 WNT16 WNT2 WNT3 WNT4 XXYLT1 YDJC ZBTB17 ZBTB38 ZGPAT ZHX3 ZNF257 ZNF335 ZNF365 ZNF777 ZPR1
